Paper: PMC13517866
Gene lists read by software from the paper's tables and supplementary files (Rummagene). Names were converted to human gene symbols, whatever the organism studied; row order is not kept.

Column: v1.xml-Table_1-Investigated_Marker
Genes (19): ATG5, SLC2A4, TXN, PPARA, HP, SIRT1, CAT, SOD2, IL6, SLC2A1, CD36, HMOX1, GAPDH, LIPE, HSPA1A, HMGCS2, CPT1A, PRKAA1, BECN1
